Paper: PMC8642243
Source: Rummagene, which extracts columns of genes from supplementary tables. Genes are given as human symbols even where the study used another organism, and not in the table's order.

Column: 41590_2021_1059_MOESM3_ESM.xlsx-Table_S1-Table_S1_List_of_primers_used_for_the_targeted_single-cell_mRNA_assay_see_also_Supplementary_Note_S1
Caption: of Abseq experiments in which mononuclear BM cells from hip aspirates were labeled with 97–**1**  Supplementary Tables 1–7
Genes (450): ACTG1 ADGRG1 AHSP AIF1 ANGPT1 ANK1 ANKRD28 ANLN ANP32E ANPEP ANXA2 AOAH APOC1 APOE AREG ATAD2 ATP5IF1 ATP8B4 AURKA AURKB AZU1 B2M BACE2 BCL11A BIRC5 BLM BLVRB BRIP1 BTG2 BTLA BTN3A1 BUB1 C12orf75 CA1 CALD1 CALM1 CAMK1D CASP3 CASP8AP2 CAVIN1 CBX5 CCDC50 CCNB2 CCNE2 CCR4 CCR5 CCR6 CCR7 CD14 CD163 CD164 CD19 CD1A CD1C CD2 CD226 CD24 CD27 CD274 CD28 CD33 CD34 CD37 CD38 CD3D CD3E CD3G CD4 CD40 CD40LG CD44 CD47 CD52 CD63 CD69 CD7 CD72 CD74 CD79A CD79B CD80 CD81 CD82 CD83 CD86 CD8A CD8B CD9 CD99 CDC20 CDC25C CDC45 CDC6 CDCA2 CDCA3 CDCA7 CDCA8 CDH1 CDK1 CDK6 CEACAM1 CEBPA CEBPE CENPA CENPE CENPF CENPU CFD CHAF1B CHCHD10 CKAP2 CKAP2L CKAP5 CKS1B CKS2 CLC CLEC11A CLSPN COTL1 CPA3 CR2 CRHBP CSF3R CST3 CST7 CSTA CTCF CTLA4 CTSS CTSW CXCL12 CXCL2 CXCR3 CXCR4 CXCR5 DDIT4 DEPTOR DERL3 DLGAP5 DLK1 DNAJC7 DNTT DPP4 DSCC1 DTL DUSP1 DUSP2 E2F8 EBF1 EBPL ECT2 EEF1A1 EGFL7 EGR1 ENO1 ENTPD1 ERG ETV6 EXO1 F13A1 FAM117A FAM89A FAS FASLG FCER1A FCER1G FCGR1A FCGR2A FCGR3A FCMR FCN1 FEN1 FERMT3 FIS1 FKBP11 FLT3 FLT3LG FOS FTH1 FTL G2E3 GAPDH GAS2L3 GDF10 GINS2 GMNN GMPR GNA15 GNLY GP1BB GSTP1 GTSE1 GUCY1B1 GYPA GZMA H1-0 H2AZ1 H3-3A H3-3B HAVCR2 HBB HBD HCST HDC HELLS HEMGN HERPUD1 HHEX HINT1 HJURP HLA-A HLA-B HLA-DPA1 HLA-DPB1 HLA-DQB1 HLA-DRA HLA-DRB1 HLA-DRB5 HMGB1 HMGN2 HMMR HOPX HSP90AB1 HSP90B1 ICAM1 ICOS ICOSLG IFITM3 IGFBP5 IGFBP7 IGLL1 IL1B IL21R IL2RA IL32 IL3RA IL4R IL6R IL7R IRF7 IRF8 ITGA1 ITGA2 ITGA2B ITGA4 ITGA5 ITGA6 ITGAE ITGAL ITGAM ITGAX ITGB1 ITGB2 ITGB3 ITM2C JCHAIN JPT1 JUN JUP KIF11 KIF20B KIF23 KIF2C KIT KLF10 KLRB1 KLRD1 KLRF1 KLRK1 KMT2C LAG3 LAPTM4B LAT2 LBR LEPR LMNA LMO2 LMO4 LST1 LY6E LYST LYZ MACROH2A1 MBOAT7 MCM2 MCM4 MCM5 MCM6 MDK MEIS1 MGST1 MINPP1 MKI67 MME MPEG1 MPL MPO MRC1 MS4A1 MS4A7 MSH2 MSI2 MSRB3 MTURN MZB1 NASP NCAM1 NCAPD2 NCOA7 NCOR2 NCR1 NDC80 NEGR1 NEK2 NFE2 NFKBIZ NKG7 NPM1 NPR3 NR4A1 NRIP1 NUCB2 NUF2 NUSAP1 PAFAH1B3 PCNA PDCD1 PDCD1LG2 PDLIM1 PF4 PHACTR1 PIMREG PKLR PLAC8 PLD4 PLEK POLA1 POLD3 PPBP PRAM1 PRDX2 PRG2 PRIM1 PROCR PROM1 PRSS57 PSAP PSRC1 PTGDR2 PTGS1 PTMA PTMS PVR RAB32 RACK1 RAD51 RAD51AP1 RANGAP1 RCSD1 REXO2 RFC2 RHAG RNASE2 RNASE3 RNASE6 RPA2 RPLP1 RPLP2 RRM1 RRM2 RSL1D1 RSU1 S100A10 S100A11 S100A4 S100A6 S100A8 S100A9 SAT1 SEC11C SEC61B SEL1L3 SELENOP SELL SERPING1 SHD SIGLEC6 SLBP SLC37A1 SLC3A2 SLC40A1 SMC4 SMOX SOX4 SPARC SPINK2 SPINT2 SPNS3 SPRY1 SRGN SSBP2 SSR4 STMN1 TACC3 TAGLN2 TAL1 TALDO1 TCF4 TCL1A TESPA1 TFPI TFRC TGFBI THBD THY1 TIPIN TMPO TMSB10 TMSB4X TNFRSF14 TNFRSF18 TNFRSF4 TNFRSF8 TNFRSF9 TOP2A TPX2 TSC22D1 TTK TUBA1B TUBB TUBB4B TYMS TYROBP UBE2C UBR7 UCHL1 UGCG UHRF1 UNG USP1 VCAN VIM VPREB1 VPREB3 WDR76 XBP1 XRN2 YBX1 YBX3 ZFP36L2

Column: 41590_2021_1059_MOESM3_ESM.xlsx-Table_S2_-_97_AB_panel-Table_S2_Overview_of_antibodies_used_See_this_sheet_for_the_97_AB_panel_and_the_sheet_197_AB_panel_for_the_197_AB_panel
Caption: of Abseq experiments in which mononuclear BM cells from hip aspirates were labeled with 97–**1**  Supplementary Tables 1–7
Genes (73): ANPEP BTLA CCR4 CCR5 CCR6 CCR7 CD14 CD163 CD19 CD2 CD226 CD24 CD27 CD274 CD28 CD33 CD34 CD38 CD4 CD40 CD40LG CD5 CD69 CD7 CD80 CD81 CD83 CD8A CD9 CR2 CTLA4 CXCR3 CXCR4 CXCR5 DPP4 ENTPD1 FAS FASLG ICAM1 ICOS ICOSLG IL3RA IL4R IL6R IL7R ITGA1 ITGAE ITGB1 ITGB2 ITGB3 KIT KLRD1 KLRK1 LAG3 MME MRC1 NCAM1 NCR1 NCR2 PDCD1 PDCD1LG2 PROM1 PTPRC PVR SELL THBD THY1 TNFRSF14 TNFRSF18 TNFRSF4 TNFRSF8 TNFRSF9 VTCN1

Column: 41590_2021_1059_MOESM3_ESM.xlsx-Table_S2_-_97_AB_panel-Unnamed_1
Caption: of Abseq experiments in which mononuclear BM cells from hip aspirates were labeled with 97–**1**  Supplementary Tables 1–7
Genes (88): ANPEP BTLA CCR4 CCR5 CCR6 CCR7 CD14 CD163 CD19 CD1A CD1C CD2 CD226 CD24 CD27 CD274 CD28 CD33 CD34 CD38 CD3E CD4 CD40 CD40LG CD5 CD69 CD7 CD80 CD81 CD83 CD8A CD9 CR2 CTLA4 CXCR3 CXCR4 CXCR5 DPP4 ENTPD1 EPCAM FAS FASLG FCGR3A HAVCR2 ICAM1 ICOS ICOSLG IL21R IL2RA IL3RA IL4R IL6R IL7R ITGA1 ITGA2 ITGA4 ITGA5 ITGAE ITGAL ITGAM ITGAX ITGB1 ITGB2 ITGB3 KIT KLRD1 KLRK1 LAG3 MME MRC1 MS4A1 NCAM1 NCR1 NCR2 PDCD1 PDCD1LG2 PTPRC PVR SELL SLC3A2 THBD THY1 TNFRSF14 TNFRSF18 TNFRSF4 TNFRSF8 TNFRSF9 VTCN1

Column: 41590_2021_1059_MOESM3_ESM.xlsx-Table_S2_-_197_AB_panel-Antibody
Caption: of Abseq experiments in which mononuclear BM cells from hip aspirates were labeled with 97–**1**  Supplementary Tables 1–7
Genes (150): ABCG2 ALCAM ANPEP BTLA CCR2 CCR3 CCR4 CCR5 CCR6 CCR7 CD101 CD14 CD163 CD19 CD1D CD2 CD22 CD226 CD24 CD244 CD248 CD27 CD274 CD276 CD28 CD33 CD34 CD36 CD38 CD4 CD40 CD40LG CD46 CD47 CD5 CD58 CD59 CD63 CD69 CD7 CD72 CD80 CD81 CD83 CD86 CD8A CD9 CD93 CD96 CD99 CDH1 CDH2 CDH5 CLEC12A CLEC4C CR1 CR2 CSF1R CSF2RA CSF2RB CSF3R CTLA4 CX3CR1 CXCR1 CXCR2 CXCR3 CXCR4 CXCR5 CXCR6 DPP4 EGFR ENTPD1 EPHB2 ERBB2 F3 FAS FASLG FCAR FCER1A FCER2 FCGR3B FUT4 GYPA ICAM1 ICAM2 ICOS ICOSLG IFNGR1 IL12RB1 IL15RA IL2RB IL2RG IL3RA IL4R IL6R IL7R ITGA1 ITGA2B ITGA6 ITGAE ITGB1 ITGB2 ITGB3 ITGB4 ITGB7 KIT KLRB1 KLRD1 KLRK1 LAG3 LILRA4 MCAM MET MME MPL MRC1 MUC1 NCAM1 NCR1 NCR2 NCR3 NT5E PDCD1 PDCD1LG2 PDPN PECAM1 PROM1 PTGDR2 PTPRC PVR SELE SELL SELP SELPLG SIGLEC1 SIGLEC9 SPN TFRC THBD THY1 TLR2 TNFRSF13B TNFRSF13C TNFRSF14 TNFRSF18 TNFRSF4 TNFRSF8 TNFRSF9 VCAM1 VTCN1

Column: 41590_2021_1059_MOESM3_ESM.xlsx-Table_S2_-_197_AB_panel-Gene
Caption: of Abseq experiments in which mononuclear BM cells from hip aspirates were labeled with 97–**1**  Supplementary Tables 1–7
Genes (178): ABCG2 ALCAM ANPEP BTLA CCR2 CCR3 CCR4 CCR5 CCR6 CCR7 CD101 CD14 CD163 CD19 CD1A CD1C CD1D CD2 CD22 CD226 CD24 CD244 CD248 CD27 CD274 CD276 CD28 CD33 CD34 CD36 CD38 CD3E CD4 CD40 CD40LG CD46 CD47 CD5 CD58 CD59 CD63 CD69 CD7 CD72 CD74 CD79B CD80 CD81 CD83 CD86 CD8A CD8B CD9 CD93 CD96 CD99 CDH1 CDH2 CDH5 CLEC12A CLEC4C CR1 CR2 CSF1R CSF2RA CSF2RB CSF3R CTLA4 CX3CR1 CXCR1 CXCR2 CXCR3 CXCR4 CXCR5 CXCR6 DPP4 EGFR ENTPD1 EPCAM EPHB2 ERBB2 F3 FAS FASLG FCAR FCER1A FCER2 FCGR3A FCGR3B FUT4 GP1BA HAVCR2 ICAM1 ICAM2 ICOS ICOSLG IFNGR1 IL12RB1 IL15RA IL21R IL2RA IL2RB IL2RG IL3RA IL4R IL6R IL7R ITGA1 ITGA2 ITGA2B ITGA4 ITGA5 ITGA6 ITGAE ITGAL ITGAM ITGAX ITGB1 ITGB2 ITGB3 ITGB4 ITGB7 KIR3DL1 KIT KLRB1 KLRD1 KLRK1 LAG3 LGR5 LILRA4 LILRB1 LILRB4 LRRC32 MCAM MET MME MPL MRC1 MS4A1 MUC1 NCAM1 NCR1 NCR2 NCR3 NOTCH1 NOTCH3 NT5E PDCD1 PDCD1LG2 PDGFRA PDGFRB PDPN PECAM1 PTGDR2 PTPRC PVR SELE SELL SELP SELPLG SIGLEC1 SIGLEC9 SLC3A2 SPN TACSTD2 TFRC THBD THY1 TLR2 TNFRSF13B TNFRSF13C TNFRSF14 TNFRSF18 TNFRSF4 TNFRSF8 TNFRSF9 VCAM1 VTCN1

Column: 41590_2021_1059_MOESM3_ESM.xlsx-Table_S6_-_Primers-Primer
Caption: of Abseq experiments in which mononuclear BM cells from hip aspirates were labeled with 97–**1**  Supplementary Tables 1–7
Genes (17): ACTB ADGRG1 ALPL CCR7 CST7 CXCL12 GNLY GZMA KITLG LEPR NKG7 PDGFRA PDGFRB PLEK PTPRC SPARC VAV1

Column: 41590_2021_1059_MOESM3_ESM.xlsx-Table_S7-Supplementary_table_7_Gene_lists_used_for_the_computation_of_cytotoxicity_stemness_and_cell_cycle_scores
Caption: of Abseq experiments in which mononuclear BM cells from hip aspirates were labeled with 97–**1**  Supplementary Tables 1–7
Genes (13): ADGRG1 CST7 CTSW FASLG GNLY GZMA HCST ITGB1 KLRB1 KLRD1 KLRF1 KLRK1 NKG7

Column: 41590_2021_1059_MOESM3_ESM.xlsx-Table_S7-Unnamed_1
Caption: of Abseq experiments in which mononuclear BM cells from hip aspirates were labeled with 97–**1**  Supplementary Tables 1–7
Genes (14): ADGRG1 ANKRD28 CD34 CDK6 EGFL7 HSP90AB1 KIT MACROH2A1 MEIS1 NPM1 PROM1 PRSS57 SPINK2 THY1

Column: 41590_2021_1059_MOESM3_ESM.xlsx-Table_S7-Unnamed_2
Caption: of Abseq experiments in which mononuclear BM cells from hip aspirates were labeled with 97–**1**  Supplementary Tables 1–7
Genes (43): ATAD2 BLM BRIP1 CASP8AP2 CCNE2 CDC45 CDC6 CDCA7 CENPU CHAF1B CLSPN DSCC1 DTL E2F8 EXO1 FEN1 GINS2 GMNN HELLS MCM2 MCM4 MCM5 MCM6 MSH2 NASP PCNA POLA1 POLD3 PRIM1 RAD51 RAD51AP1 RFC2 RPA2 RRM1 RRM2 SLBP TIPIN TYMS UBR7 UHRF1 UNG USP1 WDR76

Column: 41590_2021_1059_MOESM3_ESM.xlsx-Table_S7-Unnamed_3
Caption: of Abseq experiments in which mononuclear BM cells from hip aspirates were labeled with 97–**1**  Supplementary Tables 1–7
Genes (54): ANLN ANP32E AURKA AURKB BIRC5 BUB1 CBX5 CCNB2 CDC20 CDC25C CDCA2 CDCA3 CDCA8 CDK1 CENPA CENPE CENPF CKAP2 CKAP2L CKAP5 CKS1B CKS2 CTCF DLGAP5 ECT2 G2E3 GAS2L3 GTSE1 HJURP HMGB2 HMMR JPT1 KIF11 KIF20B KIF23 KIF2C LBR MKI67 NCAPD2 NDC80 NEK2 NUF2 NUSAP1 PIMREG PSRC1 RANGAP1 SMC4 TACC3 TMPO TOP2A TPX2 TTK TUBB4B UBE2C

Column: 41590_2021_1059_MOESM10_ESM.xlsx-qPCR_CytoT_5f-Unnamed_0
Genes (7): ADGRG1 CCR7 CST7 GNLY GZMA NKG7 PLEK

Column: 41590_2021_1059_MOESM10_ESM.xlsx-MSC_FACS_5j-Unnamed_2
Genes (6): ANPEP DPP4 ITGA1 MME PTPRC THY1

Column: 41590_2021_1059_MOESM10_ESM.xlsx-qPCR_MSC_5k-Unnamed_0
Genes (9): ALPL CXCL12 KITLG LEPR PDGFRA PDGFRB PTPRC SPARC VAV1
